Source: Rummagene, which extracts columns of genes from supplementary tables. Genes are given as human symbols even where the study used another organism, and not in the table's order.

Genes (11): GLI3 PTCH2 HHIP PTCH1 STK36 DHH SUFU GLI1 IHH SHH GLI2
Column: pone.0066685.pdf-1-Unnamed_0

Genes (11): PTCH2 HHIP STK36 GLI2 PTCH1 KIF7 SMO SUFU IHH GLI3 GLI1
Column: pone.0066685.pdf-4-Unnamed_0

Genes (13): IHH GLI1 STK36 KIF7 PTCH1 SMO GLI3 HHIP SHH DHH PTCH2 GLI2 SUFU
Column: pone.0066685.s001.xlsx-Supplementary_Table-Gene_Symbol
Caption: GenBank sequences and the Vector NTI 11.0 software. The primer sequences are listed in **Table S1**  List of primers used for the PCR amplification and sequencing of Hedgehog pathway genes. (XLSX)  Click here for additional data file

Paper: PMC3691204
